Paper: PMC8044133 (part 7 of 9)
Gene lists read by software from the paper's tables and supplementary files (Rummagene). Names were converted to human gene symbols, whatever the organism studied; row order is not kept.

Column: 41467_2021_22368_MOESM5_ESM.xlsx-DCT-Unnamed_6
Caption: We used the R package Signac**2**  Supplementary Data 2
Genes (1064): A4GALT, AADAT, AATF, ABCA1, ABCA4, ABCC4, ABCC6, ABHD17C, ABLIM1, ABLIM3, ABTB2, ABTB3, ACADL, ACE, ACKR3, ACLY, ACOT11, ACOX3, ACOXL, ACTR3B, ADAMTS16, ADAMTS17, ADAMTS9, ADCY5, ADD1, ADGRA3, ADGRL2, ADGRV1, ADORA2A, ADRB1, AFF4, AGBL4, AGPAT3, AGTPBP1, AGXT, AHCY, AHDC1, AIF1L, AK4, AKAP1, AKAP13, AKIRIN2, AKT2, ALDH3B1, ALDOB, ALG10B, AMN, AMPD3, ANKRD28, ANKRD33, ANKRD55, ANKS1A, ANO10, ANPEP, ANXA11, ANXA3, AOPEP, AP4E1, APBB1, APBB2, APCDD1L, APIP, AQP1, AQP3, ARFGEF2, ARHGAP10, ARHGAP24, ARHGAP26, ARHGAP27, ARHGEF10, ARHGEF10L, ARHGEF18, ARHGEF3, ARHGEF7, ARID1B, ARID3A, ARID5B, ARL4C, ARMC12, ARNT2, ASAP1, ASAP2, ASB13, ASB7, ASPNAT, ASS1, ATL2, ATP10B, ATP11A, ATP1B1, ATP2B4, ATP2C1, ATP8B2, ATP9B, ATXN7L1, AUTS2, B3GNT5, B3GNT8, B4GALNT3, B4GALT1, BABAM2, BACE2, BACH2, BAIAP3, BARX2, BBOX1, BCL11B, BCL2L1, BCL3, BCR, BDKRB1, BDKRB2, BFSP2, BIN1, BLTP2, BNC2, BNIP3L, BOD1, BOD1L1, BRF2, BRINP1, BRINP3, BSND, BTG1, BTG2, C10orf67, C14orf132, C16orf96, C2orf72, C3orf52, C5orf15, C5orf47, CA10, CAAP1, CAB39, CACHD1, CACNA1C, CACNA1D, CACNA2D2, CACNA2D3, CACNB3, CACNB4, CADPS2, CALCR, CALML3, CAMK1, CAMTA1, CAPN2, CASZ1, CAVIN3, CBARP, CBX5, CBY2, CC2D2A, CCDC12, CCDC148, CCDC200, CCDC28B, CCDC33, CCDC88C, CCL20, CCNJL, CCNY, CCR7, CD180, CD200, CD24, CD53, CD9, CDCA7L, CDCP1, CDH11, CDH2, CDH20, CDH23, CDHR3, CDK14, CDK19, CDX2, CEACAM16, CEBPA, CELSR1, CES3, CES5A, CFAP221, CFAP45, CHFR, CHRM3, CHRNA4, CHST3, CIITA, CKMT2, CLASP1, CLCNKA, CLDN2, CLDN8, CLEC16A, CLHC1, CLINT1, CLIP2, CMIP, CNDP2, CNNM2, CNOT6L, CNTD1, CNTN4, COTL1, COX19, CPA5, CPAMD8, CPEB4, CPN2, CPXM2, CREB3L1, CRIM1, CRMP1, CRYL1, CSGALNACT1, CSRNP1, CST7, CTBP2, CTDSPL, CTIF, CTNNA2, CUBN, CUX1, CWH43, CXCR5, CXXC5, CYP17A1, CYP4A11, CYP4B1, CYP8B1, DAB2IP, DACH1, DAD1, DAG1, DAGLA, DAPL1, DBT, DCN, DCTN1, DDAH1, DDC, DEFA6, DEFB1, DENND2A, DENND2B, DEPDC1B, DEPDC7, DIO1, DIP2C, DKKL1, DLG5, DLGAP4, DNAH11, DNER, DOCK1, DOCK10, DOK4, DPEP1, DPH6, DPT, DPYSL2, DTD1, DUS1L, DUSP1, DUSP26, DUSP6, DUSP8, DUSP9, DYM, ECE1, ECHS1, EFNA5, EGF, EGFR, EIF3H, EIF6, ELFN2, ELL2, ELMO1, EMILIN3, EML1, EMX1, ENOX1, ENTPD2, ENTREP1, EPAS1, EPB41L1, EPB41L4B, EPCAM, EPHB1, EPHB2, EPM2A, EPN3, EPS8L1, ERBB4, ERGIC1, ERMP1, ERRFI1, ESM1, ESRP1, ESRRB, ESRRG, ETV4, FAM107A, FAM107B, FAM151A, FAM167A, FAM167B, FAM171A1, FAM184A, FAM241B, FAM43B, FAM53B, FARP1, FBP2, FBRSL1, FBXO16, FCAMR, FECH, FER1L6, FERMT2, FGD2, FGD5, FGF13, FGF9, FGFR2, FIG4, FKBP5, FLRT3, FMN1, FOXC1, FOXO3, FOXP2, FRAS1, FRMD1, FRMD4A, FRMPD2, FSTL4, FTCD, FZD8, GABRA2, GABRP, GAD1, GALNT10, GALNT18, GAS6, GATA3, GATB, GATM, GCGR, GCNT2, GEM, GGACT, GGT1, GGTLC2, GLI3, GLRX, GLYAT, GMDS, GNB4, GNG7, GOLM1, GPAT3, GPC4, GPC5, GPR137B, GPRC5B, GPRIN3, GRAMD1B, GRAMD4, GRB10, GRB14, GRHL1, GRHL2, GRID1, GRIK2, GSDMD, GSDME, GSE1, GSN, GSR, GSTM5, H2BC26, HAAO, HACE1, HAO2, HCRTR1, HDAC4, HDDC2, HELT, HERC3, HEY2, HHAT, HIP1, HIVEP3, HK1, HMCN1, HMCN2, HMGCS2, HMOX1, HNF4A, HOXA4, HOXB1, HOXB9, HOXC8, HOXD4, HOXD9, HPCAL1, HRG, HS1BP3, HS6ST1, HS6ST2, ICA1, ICOS, ID2, IER5L, IFT43, IGFBP3, IGFBP4, IGFBP7, IGSF3, IL6R, IL7, INPP5A, INPP5J, INSIG1, INSR, IPCEF1, IQCE, IQCK, IQGAP2, IQSEC1, IQSEC3, IRF2BP2, IRF5, IRS2, ISX, ITGA3, ITGB5, ITM2C, ITPKB, ITPR1, JADE2, JAG1, JCAD, KANK1, KAZN, KBTBD11, KCNH7, KCNIP3, KCNJ1, KCNJ10, KCNJ15, KCNJ16, KCNK1, KCNK17, KCNN3, KCNQ1, KCNS3, KCP, KCTD1, KCTD15, KDM4B, KIAA1217, KIAA1549, KIAA1614, KIFC3, KIRREL1, KITLG, KL, KLF13, KLF15, KLF6, KLHL26, KLHL3, KLK15, KNG1, KRT8, KSR1, KSR2, L3MBTL4, LARP6, LEP, LETM1, LHX1, LIPG, LITAF, LLGL2, LMX1B, LNPEP, LNX1, LPCAT1, LPL, LRIG2, LRIT3, LRMDA, LRP2, LRP5, LRRC52, LRRC61, LRRFIP1, LSM3, LTBP2, LUZP2, LYL1, LYPD1, MAB21L3, MACROD1, MAD1L1, MAL, MAML2, MAML3, MAMLD1, MAN1A1, MAP1LC3B2, MAP2K6, MAP3K1, MAP3K15, MAP3K3, MAP4, MAP4K3, MAP7D1, MAPK4, MAPT, MARK1, MBOAT1, MCCC1, MCF2L, MDGA1, ME3, MECOM, MEF2D, MEIS1, MEPE, MEX3C, MGRN1, MGST1, MIOX, MITF, MLLT1, MLLT3, MME, MMP13, MMP14, MMP2, MORN4, MPST, MRGPRF, MRLN, MRM1, MRPL58, MRPS6, MSI2, MTHFD1L, MTMR12, MTSS1, MTURN, MTX2, MYBBP1A, MYCBPAP, MYCN, MYH9, MYLK, MYO10, MYO18A, MYO1B, MYO3B, MYO5C, MYOF, MYOM3, NAP1L1, NAV1, NAV2, NCKAP5, NCOR2, NDFIP2, NDUFA12, NECTIN1, NEDD4L, NEDD9, NEK6, NELL1, NET1, NEURL1B, NEXN, NFATC1, NFE2L2, NFIA, NFKBIA, NHERF1, NHLRC4, NHS, NID1, NIFK, NLK, NMNAT2, NMUR2, NNMT, NOS1, NOS1AP, NOVA1, NOX4, NPHP4, NPSR1, NR0B2, NR1H2, NR2F2, NR3C1, NRBF2, NRG2, NRXN2, NSUN7, NT5DC3, NT5DC4, NT5E, NT5M, NTN4, NTNG1, NUBPL, NUFIP1, NUP210, NUP93, NXNL2, NXPE2, OARD1, OGDH, OGDHL, OLIG1, OLR1, OPTC, OR4N4, OSBPL3, OTOS, OTUD7A, OXR1, PADI2, PAK4, PAK6, PALM, PALM3, PAPLN, PAPPA, PARD3, PARM1, PARP10, PC, PCDH7, PCK1, PDE10A, PDE9A, PDGFC, PDZD2, PDZK1IP1, PEBP4, PECR, PELI2, PEPD, PERM1, PEX5L, PFKP, PGA3, PGAP3, PGAP4, PHC2, PHF21B, PIAS4, PIBF1, PIK3R1, PIP5K1B, PITPNC1, PITPNM2, PKHD1, PLA2G3, PLA2G4F, PLA2G6, PLB1, PLCL1, PLEKHA6, PLEKHG3, PLEKHO1, PLLP, PLPP3, PLPPR1, PLXNA2, PLXNC1, PNRC1, POFUT2, POFUT3, POGK, POGLUT3, POLN, POR, POU3F3, POU5F1, PPARA, PPARG, PPARGC1A, PPM1H, PPP1R14C, PPP1R16B, PPP1R26, PPP1R3C, PPP2R5A, PPP3CA, PPTC7, PRAP1, PRDM10, PRDM16, PREX1, PRKAG2, PRKCE, PRKCQ, PRKCZ, PRLHR, PRLR, PRNP, PROB1, PROM2, PROX1, PRPS1, PRR5, PRR5L, PRSS23, PRTG, PRUNE2, PSD2, PSD4, PSEN2, PSMG4, PTGER3, PTGFRN, PTH2R, PTK2, PTPRG, PVALB, PWWP2A, PWWP2B, RAB11FIP1, RAB11FIP2, RAB11FIP3, RAB11FIP4, RAB11FIP5, RAB12, RAB15, RAB31, RABGEF1, RAD51B, RAI1, RALYL, RANBP3L, RAP1GAP2, RAPGEF1, RARG, RBFOX2, RBM20, RBM33, RCBTB2, RELL1, RER1, RETREG1, REXO1, RFPL4B, RFX1, RFX4, RGL1, RGL4, RGS14, RGS3, RHBG, RHCG, RHOB, RMI2, RNF10, RNF130, RNF152, RNF186, RNF216, ROPN1L, RPL3, RPLP1, RRAGC, RRP7A, RUSC2, RYBP, S100A4, SACK1B, SACK1D, SACK1G, SALL3, SARDH, SBNO2, SCAMP2, SCN7A, SCN8A, SCTR, SDC1, SDK1, SEC23IP, SECTM1, SEL1L, SEMA3D, SEMA4C, SEMA6D, SEPTIN6, SEPTIN8, SERINC2, SERPINA3, SERPINA5, SERPINF2, SERTAD4, SETD3, SFRP1, SFXN5, SGIP1, SGSM1, SH3BGR, SH3BP2, SH3BP4, SH3RF1, SH3RF3, SHANK3, SHB, SHH, SHISA3, SHROOM3, SIAH3, SIGIRR, SIK2, SIL1, SIM1, SIM2, SIX4, SKAP1, SLC10A2, SLC12A3, SLC13A2, SLC13A3, SLC16A11, SLC16A12, SLC17A3, SLC19A1, SLC1A7, SLC22A11, SLC22A15, SLC22A23, SLC22A31, SLC23A1, SLC24A3, SLC24A5, SLC25A4, SLC25A42, SLC25A48, SLC28A1, SLC29A1, SLC29A3, SLC2A9, SLC30A5, SLC35F2, SLC36A4, SLC38A11, SLC39A14, SLC43A1, SLC45A1, SLC4A4, SLC5A12, SLC60A1, SLC6A12, SLC6A13, SLC6A18, SLC6A19, SLC6A6, SLC7A5, SLC7A6, SLC7A7, SLC7A8, SLC7A9, SLC8B1, SLC9A1, SLC9A3, SLMAP, SMG6, SMIM2, SMTN, SMUG1, SNX10, SNX19, SNX5, SORL1, SOX5, SOX6, SP5, SPAAR, SPACA9, SPAG9, SPATA13, SPIDR, SPNS3, SPPL2A, SPRY1, SPSB1, SPSB4, SPTBN1, SPTBN2, SRRM4, SSR3, ST3GAL1, ST3GAL6, ST6GAL1, ST6GAL2, STAC, STAM2, STK11, STK39, STUM, STX8, SUCLG1, SUDS3, SUMF1, SUSD1, SUSD2, SUSD4, SVIL, SYN3, SYNJ1, SYT1, SYT13, SYT7, SYTL3, TACC1, TACC2, TAF1B, TAF3, TAF4B, TAFA3, TBC1D22A, TBC1D24, TBC1D9, TBL1XR1, TCEANC2, TCF12, TCF24, TCF7L1, TCIM, TCP11, TEAD2, TESC, TFAP2A, TFAP2B, TFEB, TGFBI, TGFBR2, TGFBR3, THADA, THNSL2, THRB, TICRR, TIMM29, TIMP3, TINAG, TINCR, TJP2, TK2, TLE3, TMEM101, TMEM121, TMEM150C, TMEM174, TMEM200A, TMEM213, TMEM232, TMEM258, TMEM260, TMEM45B, TMEM52B, TMEM72, TMPRSS15, TMPRSS2, TMTC1, TNFRSF21, TNIK, TNIP1, TNRC6A, TNS3, TNS4, TOM1L2, TOMM20, TOX, TOX3, TP53AIP1, TPCN1, TPST2, TRABD2B, TRAP1, TRAPPC9, TRIM2, TRIM50, TRIM71, TRIO, TRPA1, TRPC7, TRPM7, TSC22D2, TSC22D3, TSKU, TSLIG3A, TTBK1, TTC7A, TTLL11, TUB, TUBA1C, TUBB2B, TXNDC8, UBA5, UCP3, UMOD, UNC5B, UNC5C, UPB1, UPP2, UQCRHL, USP24, USP3, UST, UTRN, UXS1, VAC14, VDAC2, VDR, WAPL, WDFY2, WDR1, WDR81, WNK1, WNK4, WSB1, XKR6, XTBD1, ZBBX, ZBTB16, ZBTB17, ZBTB24, ZBTB7C, ZC3H7B, ZDHHC1, ZDHHC14, ZDHHC19, ZEB2, ZFAT, ZFP36L1, ZFP36L2, ZMIZ1, ZNF296, ZNF385D, ZNF589, ZNF608, ZNF704, ZNF737, ZNRF3, ZPBP, ZPLD1, ZSWIM6

Column: 41467_2021_22368_MOESM5_ESM.xlsx-CNT-Unnamed_6
Caption: We used the R package Signac**2**  Supplementary Data 2
Genes (881): AATF, ABCC5, ABCC6, ABHD17C, ABO, ABTB2, ACKR3, ACOT11, ACTB, ACTG1, ACVR2A, ADAM19, ADAMTS15, ADAMTS16, ADAMTS3, ADAMTSL5, ADD1, ADGB, ADGRG1, ADGRG5, ADGRL1, ADGRV1, ADRA2C, ADSS1, AFAP1L2, AFDN, AGPAT3, AGXT, AHDC1, AHNAK, AIF1L, AJAP1, AK4, AKAP1, AKAP13, ALDH1A2, ALDH3B1, ALDOB, AMN, AMPD3, ANAPC1, ANK2, ANKFY1, ANKRD31, ANKRD33B, ANO10, ANO7, ANPEP, ANXA11, ANXA2, AOAH, AOPEP, APCDD1L, APOE, AQP1, ARFGEF3, ARHGAP26, ARHGAP27, ARHGAP31, ARHGEF10, ARHGEF10L, ARHGEF3, ARID1B, ARID3A, ARMC12, ARRB1, ASAP1, ASAP2, ASAP3, ASB7, ASPNAT, ATP11A, ATP1A1, ATP2A2, ATP2B4, ATP5MJ, ATP6V0D1, ATP8B1, ATP9A, ATP9B, B3GNT8, B4GALNT3, BABAM2, BACE2, BACH2, BAG5, BAIAP2L1, BAIAP3, BAK1, BARX2, BCAR3, BCAT1, BCL2L1, BCR, BDKRB2, BFSP2, BHLHE40, BICDL1, BIN1, BMF, BMPR1B, BNIP3L, BOD1, BRF1, BRF2, BSND, BTG2, BTG3, C14orf132, C19orf81, C2CD4A, C2CD4B, C2CD4D, C2orf72, C5orf15, C9orf50, CACNA2D2, CACNB4, CALB1, CALML3, CAMK2N1, CAMKK1, CAMTA1, CAND1, CANT1, CAPN1, CASZ1, CBARP, CBR3, CCDC12, CCDC200, CCDC28B, CCDC57, CCDC85C, CCL20, CCN4, CCNJL, CCNL1, CD180, CD55, CD9, CDC42EP1, CDC42EP4, CDC50B, CDCA4, CDH11, CDH2, CDH20, CDHR3, CDK19, CDK5RAP3, CDKAL1, CELSR1, CES3, CFAP144, CHAF1B, CHFR, CHIT1, CHMP1A, CHRM3, CHRNA4, CHST3, CIITA, CKMT2, CLCNKA, CLDN25, CLDN4, CLDN7, CLIP1, CLIP2, CLIP4, CLMN, CLU, CNGA1, COL4A2, CORO7, CPA5, CPAMD8, CPEB2, CPN2, CPNE5, CRB2, CREB3L1, CRELD2, CRMP1, CRNN, CSGALNACT1, CSNK1D, CSRP1, CST7, CTIF, CTSD, CUBN, CUL2, CUX1, CWH43, CXCL14, CXCR5, CXXC5, CYFIP2, CYP17A1, CYP4A11, CYP4B1, DAB2IP, DACH1, DCP1A, DDC, DDR1, DEFB1, DENND3, DEPTOR, DGAT1, DHCR24, DIO1, DIRAS2, DLGAP1, DNAH8, DNAJB8, DNAJC18, DOCK1, DOCK8, DOK4, DOT1L, DPEP1, DPYSL2, DTX1, DUSP1, DUSP6, DUSP8, DUSP9, DYM, ECT2L, EEFSEC, EEPD1, EGLN3, EHF, EIPR1, ELFN2, ELL2, EML6, EMX1, ENOX1, ENTREP1, EPB41, EPB41L1, EPB41L4B, EPHB2, EPHX2, EPN3, EPS15L1, ERCC1, ERICH1, ERLN, ERMP1, ERRFI1, ESM1, ESRP1, ESRRG, ETV4, EZR, FAIM2, FAM107B, FAM110B, FAM151A, FAM167A, FAM167B, FAM169A, FAM20C, FAM241B, FAM43B, FAM53B, FAM81A, FARP1, FAXC, FBXO21, FER1L6, FGD2, FGD5, FGF13, FKBP5, FLNA, FOSL2, FOXO3, FOXP2, FRMD1, FSTL4, FTCD, FXN, GABARAPL2, GABRA2, GADD45B, GADD45G, GALNT16, GAS6, GATA2, GATA3, GCGR, GDF15, GGACT, GGT1, GGTLC2, GIPC1, GLI2, GLYAT, GMDS, GNAT1, GNG7, GPC1, GPR37L1, GPR78, GPRC5A, GPRC5B, GPSM1, GRB10, GRHL1, GRHL2, GRHPR, GRID1, GSE1, GSR, GSTA2, GTF2IRD1, GUCY1A1, H2BC26, HAO2, HCRTR1, HDAC7, HEMK1, HES1, HIVEP3, HK1, HMGA1, HMGA2, HMGCR, HNF4A, HOOK2, HOXD1, HOXD3, HOXD9, HPCAL1, HPCAL4, HS1BP3, HS6ST1, HUNK, ICA1, ID2, IER5L, IFT88, IGFBP3, IGFBP4, IL36R, IL40, IMPDH1, INPP5A, INPP5J, INSIG1, IQCE, IQCK, IQSEC1, IQSEC3, IRF2BP2, IRF2BPL, IRS2, ISG15, ITGAE, ITM2C, ITPKB, ITPR1, ITPR3, JUND, JUP, KATNIP, KAZN, KBTBD11, KCNC4, KCNIP3, KCNJ1, KCNK17, KCNMB2, KCNQ1, KCTD8, KIAA0232, KIAA1217, KIAA1549, KIF26B, KIFC3, KL, KLF15, KLHL3, KLK1, KLK15, KLK4, KRT18, KRT19, KRT80, KRT9, KSR1, KSR2, L1CAM, LCP1, LDLRAD4, LEP, LGALS1, LGALS2, LGALS3, LGALS3BP, LHX1, LIPC, LMNA, LMTK3, LMX1B, LNX1, LRIG2, LRP8, LRRC25, LRRFIP1, LRRN2, LURAP1, LYL1, LYPD8, MACF1, MACROD1, MAD1L1, MAGEF1, MAL, MAN1C1, MAP1LC3B2, MAP3K11, MAP3K15, MAP3K3, MBP, MCCC1, MCF2L, MED9, MEF2D, MEIS1, METRNL, METTL27, MGLL, MLLT1, MLPH, MME, MMP13, MOCOS, MPPED2, MPRIP, MRGPRF, MRLN, MRM1, MRPL14, MRPS5, MRPS6, MSI2, MT1H, MTHFD1L, MTX2, MXRA5, MYADM, MYCBPAP, MYCN, MYLK, MYO18A, MYO1B, MYO5C, MYOF, MYOM3, N4BP3, NANOS3, NAPA, NAV2, NBEAL2, NCOR2, NDRG1, NDUFA12, NEBL, NECAB3, NECTIN4, NEK6, NELFA, NETO2, NFATC1, NFE2L2, NFE2L3, NFKBIE, NHLRC4, NHSL3, NID1, NINJ2, NLK, NNMT, NOC2L, NOTCH3, NPIPB11, NPNT, NR0B2, NR2F1, NR3C1, NR3C2, NR4A1, NRARP, NRCAM, NRG2, NT5DC2, NT5M, NTMT1, NTN1, NTRK2, NUBPL, NUDT2, NUFIP1, NUP210, OBSCN, ODAD3, OGDH, OLFM4, OLR1, OPA1, OPTC, OR4N4, OSBPL3, OTOR, OTOS, OXR1, P3H3, PACSIN2, PAK4, PAK6, PALM, PAPLN, PARD6B, PARP10, PARP11, PCDH1, PCDH7, PCK1, PCOLCE, PDE3B, PDE4A, PDZD2, PDZK1IP1, PEBP4, PEMT, PEPD, PEX14, PFDN1, PFKP, PGAP4, PGPEP1, PHACTR2, PHC2, PHLDA2, PHLDA3, PIBF1, PIEZO1, PIM3, PIP5K1B, PITPNC1, PITPNM2, PLA2G3, PLA2G4F, PLA2G6, PLB1, PLLP, PLPP3, PLXNA2, PLXNA4, PMM1, POFUT2, POGLUT3, POLN, POR, PPARA, PPARG, PPARGC1A, PPIE, PPL, PPP1R16B, PPP5C, PRDM11, PRDM16, PRKAG2, PRKCZ, PRKG1, PRLR, PROZ, PRR35, PRR5, PRSS22, PRSS23, PRTG, PSD2, PSD4, PSEN2, PSMG2, PSMG4, PTK2, PTMA, PTPRG, PVALB, PWWP2A, PWWP2B, PXK, PYGB, RAB11FIP1, RAB11FIP2, RAB11FIP3, RAB11FIP5, RAB15, RAD51B, RAI1, RANBP3, RAP1GAP, RAP1GAP2, RARA, RARG, RASAL1, RASD1, RASGRP1, RBBP8, RBBP8NL, RBM33, RBM5, RBMS1, RBX1, RCOR2, RFX1, RFX4, RGS3, RGS6, RHBG, RHCG, RHOB, RHOV, RIMBP2, RIN2, RMI2, RNASEH2C, RNF152, RNF216, RPH3AL, RPS29, RPS6KA4, RYBP, S100A2, S100A4, S100A5, SACK1B, SACK1D, SACK1F, SALL3, SAMD11, SASH1, SAT1, SCARB1, SCN7A, SCN8A, SCNN1G, SDC4, SECTM1, SEMA3D, SEMA3F, SEMA4B, SEPTIN9, SERBP1, SERINC2, SERPINA3, SERPINA5, SERPINF2, SERTAD4, SETBP1, SFRP1, SFXN5, SGSM1, SH3BP4, SH3RF3, SH3TC1, SHANK3, SHB, SIM2, SIX4, SLC10A2, SLC12A3, SLC13A2, SLC13A3, SLC16A12, SLC16A7, SLC19A1, SLC22A11, SLC22A15, SLC22A2, SLC22A23, SLC22A31, SLC24A3, SLC25A25, SLC25A48, SLC27A2, SLC28A1, SLC29A1, SLC29A2, SLC29A3, SLC2A1, SLC34A1, SLC38A1, SLC38A11, SLC39A14, SLC45A3, SLC47A1, SLC47A2, SLC49A3, SLC52A3, SLC5A10, SLC5A12, SLC67A1, SLC6A12, SLC6A13, SLC6A18, SLC6A19, SLC6A4, SLC6A6, SLC7A1, SLC7A6, SLC7A7, SLC7A9, SLC9A1, SLC9A2, SLC9A3, SLC9D1, SMAD3, SMAD7, SMARCD3, SMIM2, SMTNL2, SNTG1, SNX29, SNX5, SNX9, SORBS1, SORCS1, SORL1, SOWAHA, SOX5, SPAAR, SPC24, SPIDR, SPNS3, SPRED3, SPSB1, SPTB, SPTBN1, SPTBN2, SREBF2, ST3GAL1, ST3GAL2, ST3GAL6, STK11, STPG2, SULF2, SUSD1, SUSD2, SUSD3, SUSD6, SVIL, SWAP70, SYN3, SYT13, SYT7, SYT8, TACSTD2, TAF1B, TBC1D1, TBC1D22A, TBC1D24, TBC1D8, TBC1D9, TBCD, TBX2, TCEANC2, TCF12, TCP11, TENT5B, TFAP2A, TFDP2, TFEB, TGFBR3, TH, THBS3, THNSL2, THOC6, TICRR, TIMP2, TIMP3, TINAGL1, TINCR, TLE3, TLE5, TLE6, TLN2, TMEM121, TMEM170B, TMEM171, TMEM174, TMEM177, TMEM184A, TMEM200A, TMEM238L, TMEM258, TMEM260, TMEM265, TMEM45B, TMEM51, TMEM52B, TMPRSS2, TNFRSF21, TNFSF10, TNIP1, TNS3, TNS4, TOM1, TOM1L2, TOP1, TOP6BL, TOR4A, TOX3, TPM4, TPST2, TRAF3IP2, TRAK1, TRAP1, TRAPPC9, TRIB1, TRIM2, TRIM46, TRNP1, TSLIG3A, TTBK1, TTC39A, TTC7B, TWSG1, UBA5, UBE2I, UBL3, UBXN10, UMOD, UNKL, UPB1, UTRN, UXS1, VAC14, VAV2, VEGFC, VWA5B1, WDR1, WDR81, WFDC2, WSB1, WSB2, WSCD1, WWOX, XBP1, XTBD1, ZBTB16, ZBTB24, ZBTB7C, ZC3H12A, ZC3HC1, ZDHHC1, ZDHHC14, ZDHHC19, ZEB2, ZFAT, ZFP36L1, ZFP36L2, ZFPM1, ZMIZ1, ZNF157, ZNF195, ZNF385D, ZNF816-ZNF321P, ZNF90, ZNF98, ZSWIM4

Column: 41467_2021_22368_MOESM5_ESM.xlsx-PC-Unnamed_6
Caption: We used the R package Signac**2**  Supplementary Data 2
Genes (1087): ABCC1, ABCC3, ABCC6, ABLIM1, ABO, ABTB2, ACBD3, ACSF2, ACTB, ACTG1, ACVR2A, ADAM19, ADAMTS5, ADAMTS9, ADAT3, ADGRL1, ADGRV1, ADORA2A, ADRB2, AFAP1, AFAP1L2, AFMID, AGPAT3, AGXT, AIF1L, AIFM2, AK4, AKT2, AKT3, ALAS1, ALDH1B1, ALDH1L1, ALDOB, ALG10B, ALPL, ALS2CL, AMN, ANAPC1, ANK2, ANK3, ANKRD11, ANKRD31, ANKRD33B, ANPEP, ANXA2, ANXA3, AOAH, AOPEP, APCDD1L, AQP1, AQP2, AQP3, AQP5, AQP7, ARHGAP26, ARHGAP27, ARHGEF10, ARHGEF10L, ARHGEF3, ARID1B, ARID3A, ARL4D, ARMC12, ARRB1, ARSD, ASAP1, ASAP2, ASB7, ASCL2, ASPG, ASTN2, ATF3, ATP2A2, ATP4B, ATP5MJ, ATP6V0D1, ATP8B1, ATP9A, AUTS2, B3GNT8, B4GALNT3, B4GALT1, B9D2, BABAM2, BACE2, BACH2, BAG5, BAHCC1, BAIAP3, BAK1, BARX2, BCAR3, BCAT1, BCL2L11, BCR, BFSP2, BHLHE40, BICD1, BICDL1, BIN1, BMF, BMPR1B, BNC1, BNIP3L, BOD1, BRF1, BSPRY, BTG2, BTG3, C12orf75, C14orf132, C19orf38, C19orf81, C1GALT1, C1orf159, C2CD4B, C2orf72, C5orf15, C9orf50, CA5A, CACNA1D, CACNA1H, CACNA2D2, CALML3, CAMTA1, CAND1, CANT1, CAPN1, CAPZB, CASZ1, CBARP, CBLC, CBLN1, CCDC12, CCDC187, CCDC200, CCDC40, CCDC57, CCDC85C, CCL20, CCN4, CCND2, CCNO, CD180, CD55, CD9, CDC25B, CDC42BPB, CDC42EP1, CDC42EP4, CDC50B, CDCP1, CDH2, CDH20, CDHR3, CDK19, CDKAL1, CDON, CEBPB, CELSR1, CELSR2, CELSR3, CERCAM, CES3, CES5A, CFAP144, CFAP45, CFAP65, CFAP73, CHAF1B, CHD2, CHD3, CHFR, CHIT1, CHRDL2, CHRNA4, CIITA, CIMAP1C, CITED2, CKMT2, CLDN4, CLDN7, CLDN8, CLIP4, CLMN, CLU, CNGA1, CNOT12, COBL, COL16A1, COL18A1, COL1A1, COL4A1, COL4A3, COL9A2, CORO2B, CORO7, COX19, CPA5, CPEB2, CPN2, CRACDL, CRB2, CREB3L1, CRELD2, CREM, CRIM1, CRIP2, CRIP3, CRNN, CRTC1, CRYL1, CSDC2, CSGALNACT1, CSRP1, CST7, CTIF, CTNND1, CTSD, CUBN, CUL2, CUX1, CWH43, CXADR, CXCL14, CXXC5, CYB561, CYB5R2, CYBRD1, CYP17A1, CYP4A11, CYP4B1, CYRIB, CYSLTR2, DBNDD2, DCP1A, DCPS, DCTN1, DDC, DDIT4, DDR1, DEFB1, DENND3, DIO1, DIP2C, DIRAS2, DKKL1, DLGAP1, DMKN, DNAJB8, DNAJC17, DNAJC18, DNM2, DOC2B, DOCK10, DOK4, DOK7, DPEP1, DPYSL2, DSC1, DTD1, DUSP1, DUSP14, DUSP2, DUSP4, DUSP6, DUSP8, DUSP9, DYM, EEA1, EEFSEC, EEPD1, EFEMP2, EFHC1, EGF, EGFLAM, EGR1, EHD2, EHF, EHMT1, EIF1, EIPR1, ELF1, ELF3, ELFN2, ELL2, EML4, EML6, ENOX1, ENPP6, ENTPD8, EPB41L1, EPB41L4B, EPHA2, EPHB2, EPHX2, EPHX3, EPN3, ERCC1, ERCC6, ERGIC1, ERICH1, ERLN, ERRFI1, ERVMER34-1, ESPN, ESRP1, ESRRB, EYA4, EZR, F3, FADS1, FAIM2, FAM110B, FAM131A, FAM149A, FAM151A, FAM167A, FAM167B, FAM168B, FAM20A, FAM20C, FAM241B, FAM53B, FAM81A, FANCC, FBXL16, FBXO21, FER1L6, FGD2, FGD5, FGF1, FHDC1, FHOD3, FKBP5, FLNA, FLRT1, FMNL1, FNDC3A, FOS, FOSL1, FOSL2, FOXH1, FOXO3, FRMD1, FRMD8, FSTL4, FTCD, FURIN, FXYD6, G0S2, GABRA2, GADD45B, GADD45G, GALNT18, GALNT3, GARIN5A, GATA2, GATA3, GDF15, GDF7, GGACT, GGT1, GHRL, GIPC1, GIT1, GJA5, GJC2, GLI2, GLYAT, GMDS, GPC1, GPR142, GPR146, GPR37L1, GPR78, GPRC5A, GPRC5B, GPRIN2, GRB10, GRHL1, GRHL2, GRHPR, GRID1, GSDME, GSE1, GSR, GSTA2, GTF2IRD1, H2BC5, H3-3B, HACD1, HAO2, HDAC4, HDAC7, HDDC2, HELT, HIC1, HIPK2, HIVEP3, HK1, HLCS, HM13, HMCN2, HMGA1, HMOX1, HNF1B, HNF4A, HNRNPA3, HOOK2, HPCAL1, HRG, HS1BP3, HS3ST3B1, HS6ST1, HSPG2, HUNK, HUS1, ICA1, ID1, ID2, IER3, IER5L, IFFO1, IFT88, IGF1R, IGFBP3, IGFBP4, IGSF9, IKBKB, IL15RA, IL36R, IL40, IMPDH1, INPP5J, INSIG1, IQANK1, IQCE, IQCK, IQGAP1, IQSEC3, IRF2BPL, IRF5, ISG15, ITGAE, ITGB4, ITM2C, ITPK1, ITPR3, ITPRIP, JCAD, JUND, JUP, KALRN, KAZN, KBTBD11, KCMF1, KCNC3, KCNC4, KCNK13, KCNK15, KCNN2, KCNQ1, KCP, KCTD12, KDM7A, KIAA0232, KIF26A, KIF26B, KIFC3, KLF15, KLF7, KLF9, KLHL25, KRT18, KRT19, KRT7, KRT80, KRT9, KSR1, KSR2, L1CAM, LBH, LCA5, LDLRAD4, LGALS1, LGALS2, LGALS3BP, LHX1, LHX4, LIMS1, LIPC, LMNA, LMTK3, LMX1B, LOXL1, LPAR2, LPP, LRATD1, LRP8, LRRC10B, LRRC25, LRRFIP1, LSM3, LSM4, LTBP4, LTF, LURAP1, LYN, LYPD6B, LYPD8, MAB21L4, MACC1, MACROD1, MAFF, MAGEF1, MAL2, MAN1A1, MAN1C1, MAP1LC3B2, MAP3K15, MAP6, MARCHF10, MARK1, MASP1, MAST4, MCCC1, MCF2L, MCFD2, MCTP1, MED9, MEF2C, MEF2D, MEIS1, MEST, METRNL, METTL27, MFSD6L, MGLL, MICAL3, MLLT1, MME, MMP2, MOCOS, MPG, MPPED2, MRLN, MRPL14, MRPL33, MRPS18A, MRTFA, MSMP, MT1H, MTMR12, MTX2, MUC20, MUC6, MXRA5, MYADM, MYCBPAP, MYEOV, MYH14, MYLK, MYO18A, MYO1B, MYO5B, MYO5C, MYOF, MYOM3, MYRF, NAA25, NADK, NANOS3, NAPA, NASP, NAV2, NBL1, NBPF20, NCOR2, NDRG1, NDST3, NDUFA10, NDUFA12, NEBL, NECTIN4, NEK6, NELFA, NEURL3, NFATC1, NFATC4, NFX1, NHERF1, NHLRC4, NHSL3, NIBAN2, NID1, NLK, NOC2L, NOS1AP, NOTCH3, NPNT, NR0B2, NR2F2, NR3C1, NR4A1, NRARP, NRCAM, NRF1, NRP1, NT5DC2, NT5M, NTMT1, NTRK2, NTSR1, NUAK2, NUDC, NUDT2, NUFIP1, NUP210, OBSCN, ODAD3, OPA1, OR4N4, OSBPL5, OTOS, PAK6, PALM, PAPLN, PAPPA, PARP10, PARP11, PC, PCDH7, PCK1, PDE10A, PDE4A, PDE4D, PDZD2, PDZK1IP1, PEMT, PEPD, PEX14, PFDN1, PFKFB3, PFKP, PGPEP1, PHB2, PHC2, PHLDA2, PHLDA3, PHLDB3, PIBF1, PIEZO1, PIK3R1, PIM3, PITPNM2, PKIA, PKM, PKN1, PLA2G3, PLA2G4E, PLA2G4F, PLAUR, PLB1, PLEKHA2, PLEKHA6, PLEKHG3, PLEKHG5, PLLP, PLSCR2, PLXNA2, PLXNA4, PMM1, POFUT2, POFUT4, POLR1A, POLR2E, POR, PPARA, PPARG, PPL, PPM1L, PPP1R16B, PPP1R1A, PPP5C, PRDM11, PRDM16, PRDM2, PRDM5, PRDX2, PRKAG2, PRKAR1B, PRKCA, PRKCE, PRKCH, PRKCZ, PRKG1, PRLR, PRMT2IP, PROM1, PROZ, PRR35, PRR36, PRR5, PRR5L, PRSS22, PRSS23, PRTG, PSD3, PSD4, PSMA6, PSMG3, PSMG4, PTK2, PTK2B, PTK6, PTMA, PTP4A2, PTP4A3, PTPRG, PTRH1, PVALB, PWWP2A, PWWP2B, PXK, R3HDM4, RAB11FIP1, RAB11FIP3, RAB11FIP4, RAB11FIP5, RAB15, RAB20, RAB25, RAB31, RAD51B, RAI1, RALYL, RANBP3, RAP1GAP, RAP1GAP2, RAPGEF1, RAPH1, RARA, RARG, RASAL1, RASAL3, RASD1, RASEF, RASGRP1, RASL11B, RBBP8NL, RBKS, RBM33, RBM5, RBPMS, RBX1, RCAN3, RCOR2, RER1, REXO1, RFX4, RGL4, RGS3, RHBG, RHOB, RHOBTB3, RHOD, RHOV, RIMBP2, RMI2, RNF144A, RNF152, RNF223, RNF24, ROR2, RPH3AL, RPS6KA4, RRM1, RRP7A, RUNX1, RYBP, S100A11, S100A2, S100A4, S100A5, SACK1B, SAMD11, SASH1, SAT1, SAXO4, SBNO2, SBSPON, SCAMP5, SCD5, SCIN, SCNN1G, SCOC, SCRN1, SDC1, SECTM1, SEMA3F, SEMA4B, SEPTIN9, SERBP1, SERINC2, SERPINA3, SERPINF2, SERTAD2, SFRP1, SFTPD, SFXN5, SGPP1, SH2B3, SH2D3A, SH3BP4, SH3GL1, SH3GLB2, SH3TC1, SHANK3, SHB, SHROOM1, SHROOM3, SIM2, SKI, SLC12A3, SLC13A2, SLC13A3, SLC16A12, SLC16A14, SLC16A5, SLC16A9, SLC17A9, SLC19A1, SLC1A1, SLC22A11, SLC22A13, SLC22A2, SLC22A23, SLC22A31, SLC24A5, SLC25A25, SLC25A29, SLC25A48, SLC27A2, SLC28A1, SLC29A1, SLC29A2, SLC2A1, SLC34A1, SLC38A1, SLC39A14, SLC45A1, SLC45A3, SLC45A4, SLC47A1, SLC47A2, SLC52A3, SLC5A10, SLC5A12, SLC66A2, SLC67A1, SLC6A12, SLC6A13, SLC6A18, SLC6A19, SLC6A4, SLC6A6, SLC7A1, SLC7A5, SLC7A6, SLC7A7, SLC7A8, SLC9A1, SLC9A2, SLC9A3, SLC9D1, SLCO3A1, SLCO4A1, SMAD3, SMARCD3, SMIM2, SMPDL3A, SMTNL2, SNX10, SNX5, SNX9, SOCS3, SORBS1, SORCS2, SOWAHA, SPAAR, SPACDR, SPC24, SPIB, SPINK4, SPMIP3, SPNS2, SPRED3, SPTB, SPTBN1, SPTBN2, SPTBN5, SREBF2, SSBP4, SSPN, SSR3, ST14, ST3GAL1, ST3GAL2, ST3GAL4, ST3GAL6, ST6GAL1, ST6GALNAC6, STARD13, STK11, STK24, STK32B, STMN1, STOX2, STPG2, SULF2, SUSD1, SUSD2, SVIL, SWAP70, SYN3, SYPL1, SYT7, SYT8, TACC1, TACSTD2, TAF1B, TAF3, TBC1D1, TBC1D22A, TBC1D24, TBC1D7, TBCD, TBX2, TC2N, TCERG1L, TCF7L1, TCF7L2, TDRD5, TEAD3, TEX13C, TFAP2A, TFDP1, TFDP2, TFEB, TGFBR3, TH, THBS3, THNSL2, THOC6, THSD4, TIAM1, TIMP2, TIMP3, TINAG, TJP3, TLCD3A, TLE5, TLN2, TMEM121, TMEM170B, TMEM171, TMEM174, TMEM177, TMEM184A, TMEM184B, TMEM200A, TMEM235, TMEM238L, TMEM265, TMEM45B, TMEM51, TMEM52B, TMPRSS2, TNFRSF14, TNFRSF21, TNFSF10, TNIP1, TOB1, TOLLIP, TOM1L2, TOMM20, TOP1, TOP6BL, TOR4A, TPCN1, TPM4, TPST1, TRABD, TRAPPC9, TRIB1, TRIM16, TRIM2, TRIM43, TRIM67, TRIM71, TRPM3, TSC22D1, TSKU, TSPAN15, TSPAN5, TTBK1, TTC17, TTC39A, TTC7B, TTLL8, TUBA1C, TUBA8, TUSC1, TWSG1, TXN2, UBA5, UBE2I, UBL3, UBXN10, UCHL1, UCP2, UMOD, UNC13C, UNC5B, UPB1, USP10, UXS1, VASN, VAV2, VDR, VEGFA, VGLL3, VIPR1, VPS18, VWA5B1, WBP1L, WDR1, WDR81, WFDC2, WNT4, WNT7B, WNT9A, WSB1, WSB2, XBP1, XIRP1, XTBD1, ZBP1, ZBTB16, ZBTB38, ZBTB4, ZBTB7C, ZC3H12A, ZC3H3, ZC3HC1, ZDHHC1, ZEB1, ZEB2, ZFAT, ZFHX3, ZFP36L1, ZFP36L2, ZFPM1, ZMIZ1, ZMYND15, ZNF135, ZNF157, ZNF195, ZNF213, ZNF217, ZNF296, ZNF331, ZNF429, ZNF43, ZNF486, ZNF606, ZNF615, ZNF623, ZNF695, ZNF706, ZNF710, ZNF816-ZNF321P, ZNF90, ZNF98, ZSCAN1, ZSWIM4
